Paper: PMC3191314
Source: Rummagene, which extracts columns of genes from supplementary tables. Genes are given as human symbols even where the study used another organism, and not in the table's order.

Column: v1.xml-Table_2-Gene
Genes (14): IL6ST, TNF, IL1R2, IFNA1, IFNA10, IL4, IL12B, IL18, IL7R, IFNA21, IFNA8, IL6, IL1RN, CSF2RB

Column: v1.xml-Table_3-Gene
Genes (22): IL1B, IFNA8, IFNGR1, IL1A, IL4, IFNL3, IFNGR2, CXCL8, IL18, IL2, IFNA10, IL5, IL6ST, IL18R1, TNF, IL4R, IL7R, IFNA21, IFNA1, IL1R2, IFNA16, IL6

Column: v1.xml-Table_4-Gene
Genes (17): IL2, IL4R, IL1B, IL12RB1, IL4, IL10RB, IFNLR1, IL2RB, IFNAR1, IL1RN, IL7R, IL1R1, IFNL3, LTA, IL10RA, IL6R, IL12B

Column: v1.xml-Table_5-Gene
Genes (28): IFNL3, IL1RN, IL1R1, IL1B, IFNA8, IL6ST, IFNA7, IFNA13, IL18R1, IFNAR1, IFNLR1, IL4R, IL10, IL12A, IL7R, TNFRSF1A, IFNA1, IFNA2, IFNA5, IL12RB2, IL10RB, IFNL1, IL2, IL1R2, IFNB1, LTA, IL4, IL10RA
